Gene lists read by software from the paper's tables and supplementary files (Rummagene). Names were converted to human gene symbols, whatever the organism studied; row order is not kept.

Genes (21): DOCK8 FADD IFNA2 IFNAR1 IFNB1 IFNG IFNL1 IRF1 IRF3 IRF7 MYD88 RIGI SOCS1 STAT1 STAT2 STAT3 TLR3 TLR4 TLR7 TNF TRIM24
Column: fmicb-09-00397.nxml--Upstream_regulator
Caption: Table **3**  Expression levels of genes involved in pyroptotic cell death after DUVV-NL07 and RABV-PV infection of miceCASP1CASP7CASP4PYCARD (ASC)AIM2NOD1RIG-1 (DDX58)IL-1BIL-18NLRC5NLRC3NLRC4 (IPAF)DDX60NLRP3MDA5 (IFIH1)GBP2CASP11Gasdermin D

Genes (13): DHX58 IFNA2 IFNG IFNL4 IRF3 IRF7 MAP3K21 NLRC5 PARP9 RIGI STAT1 TLR10 TRIM24
Column: fmicb-09-00397.nxml--Master_regulator

Genes (12): AIM2 CASP1 CASP4 CASP7 DDX60 GBP2 IL18 NLRC3 NLRC5 NLRP3 NOD1 SCAF11
Column: fmicb-09-00397.nxml--Gene

Paper: PMC5869263
